Paper: PMC10528490
Source: Rummagene, which extracts columns of genes from supplementary tables. Genes are given as human symbols even where the study used another organism, and not in the table's order.

Column: v319.xml-Table_1-P_0_05_log_fold_1_5
Genes (6): IGF2BP3, PCK2, GPC3, PBRM1, BAZ2A, LDHA
